Paper: PMC8465778
Gene lists read by software from the paper's tables and supplementary files (Rummagene). Names were converted to human gene symbols, whatever the organism studied; row order is not kept.

Column: 12935_2021_2190_MOESM1_ESM.docx-0-Genes
Caption: TRIzol reagent (Invitrogen) was used to extract total RNA of enriched primary plasma cells (2–3***1**)  Additional file 1: Table S1. Primers used for the examined genes. Table S2. Clinical characteristics of 20 patients with multiple myeloma
Genes (20): B4GALT3, COPA, CSGALNACT1, DDX3Y, EDEM3, GGH, ISCU, ITM2A, ITM2C, JUNB, LGALS1, MAP3K14, MTX1, NUCB2, PECAM1, PLEK, PPCDC, STK17B, TAPBPL, YBX1
